Paper: PMC5366912
Source: Rummagene, which extracts columns of genes from supplementary tables. Genes are given as human symbols even where the study used another organism, and not in the table's order.

Column: srep45311.nxml--Gene_symbol
Caption: those found in 4 or more studies were recorded for further analysis (Fig. 1; **Table 1**)  Overlapping top probesets or genes in hESCsC9orf135BF057809NANOGHLA-DPB2CD24ESRP1AI435590ESRGLINC01405TDGF1SCNN1AAA483467L1TD1ZSCAN10AI671581SLC7A3CXCL5GALPOU5F1P3CYP26A1LECT1LEFTY1ADGRG2LCKZFP42OTX2RNF125SOX2POLR3GPMAIP1CDH1GABRB3COL1A1
Genes (25): ADGRG2, CD24, CDH1, CFAP95, CNMD, COL1A1, CRIPTO, CXCL5, CYP26A1, ESRP1, GABRB3, GAL, L1TD1, LCK, LEFTY1, NANOG, OTX2, PMAIP1, POLR3G, RNF125, SCNN1A, SLC7A3, SOX2, ZFP42, ZSCAN10
